Paper: PMC8479281
Source: Rummagene, which extracts columns of genes from supplementary tables. Genes are given as human symbols even where the study used another organism, and not in the table's order.

Column: mmc2.xlsx-Sheet1-Unnamed_3
Caption: total of 1,818 transcripts were differentially expressed (∣log2 (fold change)∣ > 1) (Figure 3H; **Table S1**)  Table S1. A list of transcripts that exhibited significant changes in RNA sequencing (CDCA treatment compared with control)
Genes (658): AADAT, ABCA1, ABCD4, ACAT2, ACYP2, ADGRG1, ADPRHL1, AGBL3, AGER, AGTRAP, AIM2, AK4, AKR1C3, ALDH5A1, ALKBH2, ALKBH6, ALX1, AMIGO3, AMN1, ANKMY1, ANKRD37, ANKRD39, ANKZF1, AP1S3, AP4B1, APLN, ARHGAP11B, ARID5A, ARL16, ASB16, ASNS, ASTN2, ATAT1, ATF7, ATP5IF1, ATP5ME, ATP5MF, B3GALT4, B9D1, BATF2, BCL2, BGN, BHLHE40, BID, BLOC1S3, BLOC1S4, BMP1, BNIP3, BOLA2, BRICD5, BST1, BST2, BTD, BTN2A2, C11orf91, C12orf71, C17orf78, C19orf53, C1QL1, C1orf159, C1orf53, C1orf56, C2orf76, C6orf141, C7orf25, CA4, CA9, CACHD1, CACNB1, CALHM6, CAMTA1, CAPZA3, CARD8, CASP9, CASS4, CCDC102A, CCDC107, CCDC124, CCDC150, CCDC22, CCDC7, CCDC77, CCDC90B, CCDC92, CCNQ, CD82, CDC14A, CDHR5, CDKN1A, CDKN3, CEACAM19, CEBPG, CEMP1, CENPI, CENPM, CENPP, CEP131, CEP57L1, CETN3, CFAP157, CFAP276, CFAP44, CHAC1, CHAD, CHAMP1, CHCHD1, CHCHD10, CHMP4A, CKB, CKLF, CLBA1, CLCN6, CLDN3, CLDN4, CLHC1, CLU, CMC1, CNN1, CNNM2, CNTNAP3, COA8, COMMD1, COMTD1, COQ10A, COX17, CRACR2B, CREM, CRIP2, CRISPLD2, CSF3, CSNK1G1, CSPG4, CTH, CXCL3, CYBC1, CZIB, DAZAP2, DBF4B, DBI, DDIT4, DENND2A, DET1, DHCR24, DHCR7, DHFR2, DHRS12, DIPK1B, DISC1, DISP2, DIXDC1, DLL3, DMRTA1, DNAJB2, DNAJC25, DND1, DNHD1, DNMT3B, DOC2A, DPCD, DRC2, DRD2, DRD4, DTNB, DTX2, DUSP18, DYNC2LI1, DYNLT2B, E2F5, EBLN2, ECE2, ECSIT, EEF1A2, EFHD2, EFNA4, EID2B, EIF4EBP3, EME2, EMP3, ENO2, ENSA, ENTPD3, EPC1, EPS15L1, ERCC6L, ERI2, ERVFRD-1, EVC, EXD3, F11R, FAAP24, FABP3, FADS2, FAIM, FAM111B, FAM13A, FAM167A, FAM81A, FASTKD3, FCER1G, FCGRT, FCSK, FDFT1, FDXACB1, FER, FICD, FKBP1B, FNDC8, FOXP1, FTCDNL1, FUCA1, FUOM, FXYD5, GADD45A, GALNT2, GAR1, GBX2, GCHFR, GCLM, GEMIN6, GEMIN7, GGT1, GHRL, GLIS2, GLRB, GMPPB, GNAS, GORAB, GPR18, GPRIN1, GPX2, GPX3, GSDMB, GSTT1, GSTZ1, GTF2H2C, H2BC26, H3C14, HAGH, HBA1, HBA2, HBB, HDAC6, HDAC9, HERC3, HEXIM2, HIC1, HMGCR, HMGCS1, HNRNPA1L2, HOXA10, HOXA5, HOXB5, HOXD8, HSD17B7, HSD3B7, HSPA1A, HSPA1B, HYAL1, ID1, ID3, IDI1, IDNK, IFI27, IFI30, IFI35, IFI44, IFIT3, IFITM3, IFT27, IFT43, IGFBP6, IGSF10, IL11, IL18BP, IL1RAP, IL27RA, IL7R, IMMP2L, INA, INPP5F, INSIG1, INSIG2, IP6K2, IQCC, IRF7, ITGA7, ITPKA, JMJD7, JMJD7-PLA2G4B, KBTBD8, KCTD6, KDM7A, KISS1, KIZ, KLC3, KLF10, KLF4, KLHL28, KLHL35, KMT5B, KMT5C, KRABD2, KRABD5, KRT19, KRTAP4-8, KRTCAP3, L3MBTL1, LAT, LBX2, LDLR, LEO1, LGALS2, LIPT1, LNP1, LOC102725191, LOC730098, LONRF1, LPIN1, LRFN5, LRMDA, LRRC17, LRRC27, LRRC34, LRRC4, LRRC69, LRRFIP1, LSS, LUC7L, LY6G5B, LYG2, LYSMD4, LZIC, MANBA, MBLAC1, MBP, MCM9, MDFIC, MDK, MED11, MFSD2A, MICB, MIEF2, MMAB, MMP3, MNMIP1, MORN2, MOSPD3, MPI, MRAP, MRPL53, MRPS11, MRPS18A, MSANTD2, MSANTD3-TMEFF1, MSMO1, MSRB1, MTFMT, MTIF3, MTRF1, MUTYH, MVD, MVK, MYL9, NAAA, NDRG1, NDUFS6, NEK11, NENF, NEURL2, NFKBIL1, NGFR, NIBAN1, NICOL1, NPB, NPIPB4, NPPA, NR2F1, NRG1, NRM, NSDHL, NSUN6, NUDT1, NUDT6, NXNL2, OGN, OMG, P4HA1, P4HA2, P4HTM, PAFAH1B2, PARD6G, PAX3, PAX9, PBX3, PDE2A, PDE6G, PDIK1L, PDK1, PDLIM2, PF4, PFKFB4, PFKL, PGAM2, PGAP3, PGBD4, PGM1, PHF7, PIGBOS1, PIGG, PIGP, PKDCC, PLA2G4B, PLAAT4, PLCXD2, PLEKHG3, PLEKHJ1, PLOD1, PLPP5, PMVK, PNPLA3, PNPLA8, POFUT4, POLR3F, POU5F2, PPHLN1, PPM1B, PPP1R12B, PPP1R13L, PPP1R3E, PRB4, PRDM10, PRELID3A, PRH1-TAS2R14, PRICKLE1, PRKAR2B, PRMT2IP, PRR16, PRR4, PRUNE1, PSCA, PSPN, PTOV1, PTPN22, PTPN4, PTPRB, PTRH1, PUS3, PYGO1, QPRT, RAB24, RAB28, RABEP1, RABGEF1, RAC2, RARG, RASSF1, RASSF4, RASSF7, RBIS, RBM41, RBM45, RBM4B, RBPMS, RCAN3, RDM1, RGS19, RHEBL1, RHOF, RIDA, RILP, RILPL1, RNASEK, RNF207, RNF32, RNFT2, RP9, RRAS, RRM2, RTN1, RTN4IP1, RUFY3, RUNX2, S1PR2, SAMD10, SAXO6, SCD, SEM1, SENP7, SESN2, SETD9, SETMAR, SH2B2, SH3BGRL2, SH3PXD2B, SH3YL1, SHLD1, SLAMF9, SLC10A1, SLC16A3, SLC25A1, SLC25A20, SLC25A22, SLC27A3, SLC2A6, SLC30A1, SLC30A4, SLC39A10, SLC39A3, SLC50A1, SLC7A11, SLIRP, SMAD9, SMIM3, SMKR1, SMO, SMUG1, SNAPIN, SNRPN, SNURF, SNX33, SOCS3, SPAG4, SPATA1, SPATA24, SPATA33, SPIN4, SPIRE2, SPX, SQLE, SRA1, SREBF2, SRP19, ST6GAL1, ST6GALNAC3, STARD4, STOML1, STPG1, STYXL1, SYNE2, SYNE3, TAS2R14, TAS2R30, TASP1, TATDN3, TBCEL, TBP, TCAF2, TCEAL4, TCIRG1, TDRD3, TEAD4, TEDC1, TFRC, TGFBR3L, THAP3, THNSL1, THOC7, THTPA, TIMM8A, TLCD5, TM7SF2, TMBIM4, TMEFF1, TMEM116, TMEM121, TMEM143, TMEM150A, TMEM154, TMEM158, TMEM234, TMEM41B, TMEM45A, TMEM53, TMEM62, TMEM63A, TMEM80, TMEM81, TNFSF13, TNIP1, TNRC6C, TOR2A, TP53I3, TP63, TPM2, TPRKB, TRAPPC6A, TRIM17, TRIM21, TRPV1, TSKU, TSLIG1, TSPAN31, TSSK6, TTC39C, TUBB2A, TUBE1, TUBG2, TXNRD3, TZMP1, UAP1L1, UBTD1, UBXN2B, UEVLD, ULK2, USF2, USP45, USP49, VPS29, VSIG8, WDR17, WDR25, WDR53, WDSUB1, YBEY, YPEL3, ZBED8, ZBTB14, ZBTB25, ZBTB47, ZBTB48, ZCCHC10, ZFP37, ZMYM5, ZNF174, ZNF226, ZNF227, ZNF232, ZNF239, ZNF280C, ZNF326, ZNF333, ZNF343, ZNF354B, ZNF394, ZNF48, ZNF485, ZNF517, ZNF524, ZNF530, ZNF585A, ZNF595, ZNF625, ZNF641, ZNF675, ZNF695, ZNF707, ZNF71, ZNF714, ZNF773, ZNF776, ZNF79, ZNF821, ZNF84, ZNF841, ZNHIT3, ZSCAN16, ZSWIM3, ZUP1
